Source: Rummagene, which extracts columns of genes from supplementary tables. Genes are given as human symbols even where the study used another organism, and not in the table's order.

Genes (7): ICAM1, CTLA4, CXCL8, CD274, CCR6, IL10, IDO1
Column: jcav11p4884.nxml--Biomarker
Caption: Table **2**  Summary of the prognostic values of biomarkers in TCInvasivenessIL-10CCR6CXCL8CTLA-4PD-1PD-L1IDOMHC IHIF-1αNY-ESO-1DCsICAM-1

Paper: PMC7330689
